Source: Rummagene, which extracts columns of genes from supplementary tables. Genes are given as human symbols even where the study used another organism, and not in the table's order.

Genes (20): SMAD4, SOCS3, TP53, TNFSF10, LEF1, HHIP, DLC1, FAS, CASP8, PTEN, GADD45B, BID, DAB2IP, RUNX3, TGFBR2, BAX, FHIT, RB1, PTK2, IGF2
Column: v1.xml-Table_1-Gene_Symbol

Genes (64): MSH2, XIAP, NFKB1, BCL2L1, GSTP1, CCND2, HRAS, FADD, IGFBP1, CDKN2A, BCL2, TLR4, RHOA, CDKN1A, CFLAR, FZD7, MYC, BIRC2, RAC1, AKT1, NRAS, MTDH, EGF, BIRC5, STAT3, TNFRSF10B, MSH3, PTGS2, SOCS1, ADAM17, E2F1, VEGFA, CXCR4, TERT, HGF, CCL5, RASSF1, CCND1, TCF4, CDH13, ITGB1, YAP1, CDH1, RELN, PYCARD, MET, PDGFRA, EP300, IGFBP3, MCL1, TGFB1, CDKN1B, WT1, CTNNB1, SFRP2, IRS1, PIN1, FLT1, TGFA, EGFR, SMAD7, OPCML, KDR, ANGPT2
Column: v1.xml-Table_2-Gene_Symbol

Genes (18): SMAD4, BID, FAS, TNFSF10, TP53, FHIT, RUNX3, TGFBR2, DAB2IP, PTEN, RB1, GADD45B, SOCS3, IGF2, CASP8, BAX, HHIP, DLC1
Column: v1.xml-Table_3-Gene_Symbol

Genes (59): IGFBP1, SOCS1, CDH1, PDGFRA, MYC, E2F1, NFKB1, PIN1, PTGS2, BIRC5, CCL5, FZD7, BCL2L1, CDKN2A, PYCARD, SMAD7, TGFB1, MCL1, EP300, RELN, MSH2, RASSF1, KDR, BIRC2, ANGPT2, AKT1, CDH13, EGF, TGFA, FLT1, HGF, WT1, GSTP1, CXCR4, NRAS, VEGFA, CFLAR, IGFBP3, CDKN1A, MTDH, CCND1, ITGB1, YAP1, HRAS, ADAM17, RAC1, TLR4, TNFRSF10B, IRS1, CTNNB1, TERT, MET, BCL2, OPCML, EGFR, RHOA, TCF4, CDKN1B, FADD
Column: v1.xml-Table_4-Gene_Symbol

Paper: PMC4655108
